Paper: PMC9886283 (part 72 of 238)
Gene lists read by software from the paper's tables and supplementary files (Rummagene). Names were converted to human gene symbols, whatever the organism studied; row order is not kept.

Column: Table1.XLSX-target_module_dn_symbol-Unnamed_7
Caption: Click here for additional data file
Genes (1728): A2M AARS1 AARSD1 ABCA8 ABCC6 ABCF3 ABHD4 ABL1 ACADVL ACAT2 ACD ACLY ACOT13 ACOT9 ACP5 ACTL6B ACTN4 ACYP1 ADA2 ADAM10 ADAM17 ADAM9 ADAMTS6 ADD3 ADGRE5 ADGRG1 ADGRL4 ADH5 ADI1 ADK ADM ADO ADRA2C AGGF1 AGPAT4 AGPAT5 AHI1 AHNAK AHR AKAP7 AKR1C1 AKR7A2 AKT1 ALAS1 ALDH3B1 ALDOA ALOX5AP ALPK1 AMDHD2 AMIGO2 AMPD2 ANGEL2 ANGPT2 ANKH ANKRD12 ANKRD26 ANKRD27 ANO10 ANO2 ANOS1 ANP32B ANTKMT ANXA2 ANXA4 ANXA7 APAF1 APBA3 APEX1 APLP1 APOL3 APP APPBP2 AQP4 ARAP1 ARF6 ARFGEF1 ARFIP2 ARG2 ARHGAP1 ARHGAP10 ARHGAP33 ARHGAP45 ARHGEF17 ARHGEF7 ARID3A ARID3B ARID4B ARL14 ARL2 ARL3 ARL5A ARL6IP5 ARL8B ARMC6 ARNT2 ARPP19 ARRB1 ARRB2 ARSB ARSD ASAP2 ASB1 ASCC3 ASF1B ASGR1 ASMTL ASPM ASS1 ASTN1 ATF1 ATF2 ATF3 ATF5 ATF6 ATG101 ATG3 ATG4B ATMIN ATP13A3 ATP1B1 ATP5F1D ATP6V0B ATP6V0D1 ATP6V0E2 ATP6V1B2 ATP6V1D ATP6V1H ATPAF2 ATRAID ATXN10 AZGP1 B3GALT4 B4GALT2 B4GAT1 B9D1 BACE1 BAD BAG3 BAG6 BANF1 BAP1 BCL2L11 BCL2L13 BCL7A BCL7B BECN1 BET1 BIN3 BIRC5 BLCAP BLMH BLNK BLTP2 BLVRA BMP2 BNIP3L BORA BRD8 BRD9 BRF2 BRMS1 BTBD8 BUB1 BUB1B BUD23 BYSL BZW1 C11orf24 C1GALT1C1 C1QBP C1QTNF1 C2 C2CD2 C2CD3 C2CD5 C8orf33 CABP1 CACNA1C CACNA1G CACNA2D1 CACNB1 CALU CAMK1D CAMK2G CAMP CAMSAP2 CAMTA2 CANT1 CAP1 CAPN1 CAPN10 CAPN11 CAPNS1 CASC3 CASK CASKIN2 CASP1 CASP3 CASP7 CAST CBFA2T2 CBLC CBLN1 CBX7 CBX8 CCDC106 CCDC47 CCDC69 CCDC85B CCDC86 CCDC92 CCK CCL11 CCL20 CCL22 CCN1 CCNA2 CCNB1 CCNB2 CCND1 CCND3 CCNF CCNG1 CCNH CCPG1 CCR2 CCR4 CCRL2 CCT4 CCT5 CCT7 CD28 CD37 CD59 CD86 CD9 CDA CDC20 CDC25A CDC25B CDC25C CDC40 CDC42 CDC45 CDC6 CDCA4 CDCA8 CDK1 CDK17 CDK4 CDK5 CDK7 CDKL1 CDKN2A CDKN3 CDT1 CEBPB CEBPZ CELSR2 CEMIP2 CENPA CENPF CEP192 CEP350 CEP43 CEP55 CEP83 CETN3 CHAC1 CHD5 CHEK2 CHERP CHIC2 CHMP4A CHN2 CHPF CHRNA10 CHST2 CHTOP CIDEA CIRBP CKAP4 CKAP5 CKS1B CLCC1 CLDN5 CLEC1A CLIC4 CLIP1 CLIP3 CLN3 CLSTN1 CLTB CLTC CLU CNDP2 CNIH1 CNIH4 CNNM1 CNNM4 CNOT6 CNP CNR1 CNTN2 CNTNAP2 COA3 COASY COG2 COG4 COG5 COG7 COIL COL16A1 COL4A2 COL5A2 COL9A1 COLEC12 COMMD3 COMMD4 COMMD9 COPB2 COPG1 COQ6 CORO1A COTL1 COX8A CPE CPNE3 CPSF1 CPSF4 CPTP CRABP1 CRABP2 CREB1 CRK CRTAP CRTC1 CRYZ CSF1R CSF3R CSK CSNK1A1 CSNK1E CSRP1 CTF1 CTNNA2 CTNNBIP1 CTNND1 CTNND2 CTPS1 CTSB CTSD CTSF CTSL CUEDC1 CUEDC2 CUX1 CWF19L1 CX3CR1 CYB561 CYB5R4 CYCS CYP11A1 CYP2D6 CYP4F11 CYP7A1 CYREN CYTH4 DAB2 DAG1 DAGLA DAPP1 DBF4 DCTD DCXR DDB2 DDIT4 DDX19A DDX39A DDX54 DECR1 DENND1B DEPTOR DERA DFFB DGCR2 DGKQ DGLUCY DHFR DHRS7 DHX35 DIPK1A DKK2 DLD DLGAP1 DLGAP5 DMXL1 DNAJA3 DNAJB1 DNAJB6 DNAJC9 DNM1L DNMT3A DOCK4 DOCK9 DOK5 DOP1B DPH2 DPYSL2 DRAP1 DRICH1 DSC1 DSG1 DTWD1 DTX3 DUS1L DUSP14 DUSP3 DVL1 DYNLRB1 DYNLT3 DZIP3 E2F4 EBF2 EBNA1BP2 EBP ECH1 ECI2 ECPAS EDA EDF1 EDIL3 EEA1 EEF1A2 EEF1B2 EFCAB11 EFCAB14 EFCC1 EGFL6 EHBP1L1 EHD3 EIF1AX EIF2S1 EIF2S2 EIF3K EIF4EBP1 EIF4G2 EIF5 ELAC2 ELAVL1 ELOVL6 ELP1 EMC1 EMP1 EMSY ENOPH1 ENTPD3 ENTPD7 ENTREP1 EP300 EPB41L2 EPN3 EPRS1 ERBB2 ERBB4 ERCC8 ERG ERG28 ERGIC2 ERLIN2 ERO1A ESM1 ESR2 ETFB ETV4 EVI2A EXD2 EXOSC4 EXT1 EZH2 FABP5 FAM149B1 FAM20B FAM53C FAN1 FASTKD3 FASTKD5 FAT2 FBN2 FBXO21 FBXO38 FBXO42 FBXO7 FCHSD2 FDFT1 FEZ2 FFAR3 FGD2 FGF5 FGFBP1 FH FHOD3 FICD FIS1 FKBP14 FKBP1A FKBP4 FLNB FLOT1 FLT1 FOLR1 FOLR3 FOSL1 FOSL2 FOXF2 FOXK2 FOXM1 FOXO4 FPR3 FRMPD1 FRS2 FSTL1 FTSJ1 FUT1 FXN FYB1 FYN FZD5 G0S2 G3BP1 GAB1 GAB2 GABPB1 GABRA1 GABRD GADD45A GAL3ST4 GALE GALNT1 GALNT11 GALNT12 GAMT GATAD1 GATB GATD3 GBP1 GCKR GCLC GCLM GDAP1 GDAP1L1 GDAP2 GDE1 GDF15 GET1 GFI1 GFPT1 GFUS GGCT GID4 GINS2 GJA1 GLI3 GLOD4 GLRX GLS2 GLT8D1 GLUL GMDS GMNN GMPS GNA13 GNAI2 GNAS GNB2 GNB5 GNG3 GNG4 GNL3L GNPDA1 GOLM1 GOLPH3L GOLT1B GPALPP1 GPATCH1 GPATCH2L GPATCH8 GPN1 GPNMB GPR107 GPR157 GPR162 GPR19 GPR65 GPS1 GRB7 GRK3 GRK6 GRN GRTP1 GSDMB GSE1 GTF2A2 GTF2B GTF2E2 GTF2IRD1 GTPBP8 GUCY1B1 GUK1 GUSB H1-10 H2AC18 H2AZ1 H2BC12 H2BC21 H2BC5 HADH HAPLN2 HAT1 HAX1 HCFC1 HCK HDAC2 HDAC5 HDAC9 HDGFL3 HIF1A HINFP HIPK2 HIRIP3 HJURP HK3 HLA-C HLA-DMB HLA-DQB2 HLTF HMG20B HMGCS1 HMGN1 HMGXB3 HMMR HMOX1 HNRNPAB HNRNPF HNRNPH3 HOMER3 HOPX HOXA10 HOXC8 HPCAL1 HPN HPS1 HPSE HRH3 HRK HSBP1 HSD11B1 HSD17B10 HSD17B11 HSF2 HSP90B1 HSPA1A HSPA1L HSPA5 HSPA8 HSPA9 HSPB1 HSPB3 HSPB6 HSPD1 HSPE1 HTN3 HYOU1 IARS1 IARS2 ICAM3 ICAM5 ICMT IDS IER3 IFITM2 IFRD2 IFT38 IFT70A IGF1R IGF2BP2 IGF2R IL10RA IL15 IL23A IL24 IL7R ILK ILKAP IMPACT IMPDH1 ING3 ING4 INHBB INPP1 INTS14 INTS3 IP6K2 IPO13 IPO5 IRAK1 ISOC2 IST1 ITGA10 ITGB1BP1 ITGB1BP2 ITGB3BP ITGB5 ITGBL1 ITIH2 ITIH3 ITM2C ITPKC ITPR1 ITSN1 ITSN2 IZUMO4 JADE2 JAG2 JCAD JMJD6 JUN KANK2 KAT2A KAT6A KAT7 KATNA1 KAZALD1 KCNAB3 KCNK3 KCNN2 KCNQ2 KCTD13 KCTD5 KDELR2 KDM5B KEAP1 KHDC4 KIAA0319 KIF15 KIF20A KIF2C KIF5C KIFBP KIFC1 KITLG KLF2 KLF8 KLHDC2 KLHL3 KLK1 KLRG1 KPNA2 KPNA4 KRT10 KRT14 KRT18 KRT2 KRT23 KRT31 KRT32 KRT6A KTN1 LAGE3 LAMC3 LAPTM5 LARP7 LASP1 LAT2 LATS1 LAX1 LBR LDAF1 LDB1 LDLRAP1 LGALS2 LGI1 LGMN LGR4 LHCGR LIG1 LILRB1 LILRB5 LIN37 LIN7B LIPA LMNB2 LONP1 LPGAT1 LPP LRCH3 LRIG2 LRP10 LRP1B LRP6 LRPAP1 LRRC32 LRRC41 LRRC49 LRRC8E LRRK1 LRRTM4 LSM2 LSM3 LSM4 LSM5 LSM6 LTA4H LTBP3 LY6H LYPLA1 LYRM1 LYRM4 LZTS1 MACF1 MACO1 MAGEF1 MAGT1 MAK16 MALT1 MAN1A2 MANSC1 MAP1B MAP1S MAP2 MAP2K7 MAP3K13 MAP3K2 MAP3K6 MAP3K9 MAP4 MAP4K2 MAP4K5 MAPK1 MAPK1IP1L MAPK3 MAPK8IP2 MAPK9 MAPKAPK2 MAPRE2 MAPRE3 MAST1 MAST2 MATN1 MB MBD4 MBNL1 MBNL3 MBOAT7 MBTD1 MBTPS1 MC4R MCCC1 MCCC2 MCF2 MCM10 MCM2 MCM3 MCM5 MCMBP MCOLN3 MCPH1 MCUB MCUR1 MED14 MELK MEST METTL1 METTL25B MFN2 MGMT MIA3 MID1 MID2 MIF MKRN2 MLEC MLLT10 MMD MMP2 MMP28 MOB1A MORF4L2 MOSPD2 MPZL1 MRFAP1L1 MRM2 MRM3 MRPL12 MRPL17 MRPL19 MRPL20 MRPL4 MRPL42 MRPL48 MRPL58 MRPS12 MRPS16 MRPS2 MRPS27 MRPS31 MRPS33 MRPS34 MRTO4 MSANTD2 MSH3 MSL1 MSN MSRB2 MST1 MT2A MTFR1 MTHFD2 MTIF2 MTMR11 MTMR3 MUTYH MVD MVP MYBL2 MYBPH MYC MYCBP MYCBP2 MYL12B MYL9 MYLK3 MYO15B MYO1C MYO1F N4BP2L1 NAA40 NACC2 NAGLU NALF2 NAXD NCBP1 NCOA3 NCS1 NDC1 NDUFAF4 NDUFB11 NDUFB4 NEB NECTIN1 NEK2 NELFB NELFE NENF NET1 NEU1 NFE2L2 NFE2L3 NFKBIB NFKBIE NFU1 NHEJ1 NHERF1 NHP2 NIN NIPSNAP1 NIT1 NIT2 NKAIN1 NLE1 NME3 NMT1 NNT NOL3 NOLC1 NOP2 NOP53 NOP56 NOTCH3 NOTCH4 NPC1 NPC2 NPDC1 NPEPL1 NPHP4 NPTX2 NR0B2 NR2F6 NRDC NRIP1 NSMAF NSUN3 NUCB2 NUDCD3 NUDT1 NUDT9 NUMB NUP107 NUP188 NUP210 NUP37 NUP62 NUP85 NUP88 NUP93 NUSAP1 NVL NXPH4 NXT1 NXT2 OGG1 OLR1 OMG OR10H3 OR12D3 ORM1 OSBPL10 OSBPL2 OSGIN2 OTULINL OVOL1 OXA1L OXSR1 P2RX1 P3H2 P3H3 P4HA2 PAFAH1B3 PAK4 PAN2 PAPSS2 PARD6A PARP1 PARP2 PARP6 PBX1 PBX3 PBXIP1 PCBD1 PCCB PCDH12 PCDH17 PCF11 PCM1 PCMT1 PCNA PDCD11 PDCD1LG2 PDE6B PDE6D PDGFRL PDHX PDIA5 PDLIM1 PDLIM3 PDP1 PDS5A PDYN PEBP1 PEG10 PEX14 PEX26 PEX5L PFDN5 PFKL PFN1 PGAM1 PGAP1 PGAP4 PGBD5 PGLS PGM1 PGPEP1 PGRMC1 PHB1 PHC1 PHGDH PHKB PHKG2 PHLDA2 PHLDA3 PI4K2A PIGH PIGQ PIK3C2B PILRB PIN1 PIP4K2B PIP5K1C PITPNM1 PKD1 PKD2 PKMYT1 PKP2 PLA2G12A PLA2G15 PLA2G4A PLEKHA5 PLEKHF1 PLEKHJ1 PLEKHM1 PLIN2 PLK1 PLOD3 PLP2 PLS1 PLSCR3 PLXNB2 PMF1 PMM2 PNKP PNP POLD1 POLD2 POLD4 POLE2 POLI POLR1C POLR2F POLR2I POLR2K POLR2L PON3 POP1 POP4 POP5 POU2F1 PPA2 PPFIA2 PPFIBP1 PPIB PPIC PPIE PPIH PPP1R16B PPP2CB PPP2R1B PPP2R2A PPP2R3C PPP2R5A PPP2R5B PPP2R5E PPP4R2 PRAF2 PRC1 PRDM2 PRDX3 PRDX4 PRIM1 PRKACB PRKCG PRKCSH PRKRA PRMT2 PRMT3 PRMT5 PRODH PRPF39 PRPF4 PRPF40A PRPF6 PRR7 PRSS23 PRUNE1 PRUNE2 PSEN2 PSIP1 PSMA1 PSMB1 PSMB3 PSMB4 PSMB8 PSMD10 PSMD2 PSMD4 PSMD9 PSME1 PSME2 PSME3IP1 PSMG1 PSMG2 PSRC1 PTBP1 PTBP2 PTCH1 PTDSS1 PTGFR PTGIR PTGIS PTK2 PTPN12 PTPN2 PTPRK PTPRN2 PTPRO PTTG1 PUF60 PWP1 PXDC1 PXDN PXMP2 PXN PYCR1 PYGL RAB11B RAB1B RAB27A RAB27B RAB36 RAB5IF RAB6B RABGAP1 RAC2 RACGAP1 RAD23A RAD51AP1 RAE1 RAN RANBP10 RAP1GAP RAP2B RASA1 RASA2 RASAL1 RASSF2 RB1 RBBP8 RBM14 RBM15B RCBTB2 RCN1 REEP5 REL REST RFC2 RFNG RFTN1 RFXANK RGCC RGL2 RGS16 RGS17 RHEB RHOA RHOBTB1 RHOG RHOT2 RIC8A RIC8B RIMS2 RLIG1 RMND5B RNASE6 RNASEH2A RND3 RNF126 RNF128 RNF170 RNF40 RNH1 RNMT RNPS1 ROBO3 RPA1 RPA2 RPA3 RPIA RPL14 RPL15 RPL26 RPL35A RPL6 RPN1 RPP30 RPRM RPS27A RPS4X RPS4Y1 RPS6KA1 RPS6KA6 RPS6KB1 RPS8 RRAD RRAGA RRM2 RRP1B RRP8 RTF2 RTN2 RTRAF RUBCN RUVBL1 RXYLT1 RYR1 S100A4 S100A6 S100A8 SACM1L SAE1 SAFB SAR1A SARDH SAT1 SATB2 SCAMP5 SCAND1 SCARB1 SCCPDH SCGB1D2 SCNN1D SCRN1 SDC1 SDC2 SDF4 SDHB SDS SEC11A SEC23B SEC24C SEC61A1 SEC61G SECISBP2L SEH1L SEMA3F SEMA4G SEMA6B SEMA6D SERINC3 SERPINA7 SERPINB6 SET SETBP1 SGCB SGCG SH2B1 SH2D2A SH2D3A SH3BGR SHB SHOC2 SHROOM2 SIAH2 SIRPA SIRT4 SKIC2 SKIC8 SLAMF1 SLC11A2 SLC14A2 SLC17A5 SLC19A2 SLC25A13 SLC25A32 SLC25A4 SLC25A5 SLC25A6 SLC27A6 SLC2A6 SLC2A9 SLC31A1 SLC35B1 SLC35F2 SLC37A4 SLC38A1 SLC44A4 SLC4A1AP SLC4A7 SLC52A2 SLC67A2 SLC6A12 SLC6A13 SLC6A9 SLC7A1 SLC7A5 SLC8A1 SLC9A6 SLCO3A1 SLFN12 SLIRP SLTM SMAD5 SMARCA4 SMARCC1 SMARCD1 SMARCD2 SMC1A SMC4 SMG6 SMIM7 SMIM8 SMNDC1 SNAI2 SND1 SNF8 SNRNP40 SNRPA SNRPD1 SNRPE SNRPF SNW1 SNX11 SNX13 SNX6 SNX7 SOD2 SORCS3 SOSTDC1 SOX13 SOX18 SOX4 SP100 SPAG5 SPAG7 SPARCL1 SPATA20 SPCS1 SPINT1 SPOCK1 SPON2 SPR SPRED2 SPSB1 SPSB3 SPTLC2 SQSTM1 SRGAP3 SRM SRPRA SRSF6 SSB SSNA1 SSR4 SSRP1 ST13 ST3GAL2 STAMBP STAP1 STAP2 STARD7 STAT4 STIM1 STK11 STK16 STK17B STK25 STK38 STK4 STMN1 STOM STOML2 STS STUB1 STX4 STX8 STXBP1 STXBP2 STYXL1 SULF1 SULT4A1 SUPT16H SUPV3L1 SUV39H1 SUZ12 SYN1 SYNE2 SYNGR2 SYNPO SYPL1 SZRD1 TACC3 TACSTD2 TAF6L TAGLN3 TAPBP TASOR2 TBC1D10B TBC1D5 TBP TBPL1 TCEA2 TCEAL2 TCEAL4 TCERG1 TDRKH TEAD3 TECPR2 TEKT2 TENM3 TENT4A TEP1 TERF2IP TES TESK1 TEX10 TFPI2 TFR2 THAP1 THAP11 THBS2 THBS3 THG1L THOC6 TIA1 TIE1 TIMM17A TIMM17B TIMM9 TIMP4 TIPIN TJP1 TK1 TLCD3A TLE1 TLK2 TM4SF5 TM7SF2 TM9SF2 TM9SF3 TMCO1 TMED10 TMEFF1 TMEM109 TMEM11 TMEM127 TMEM140 TMEM147 TMEM176A TMEM248 TMEM39B TMEM40 TMEM43 TMEM50A TMEM97 TMOD2 TMPRSS3 TMUB2 TNFRSF10B TNFRSF10C TNFRSF17 TNFRSF21 TNFRSF25 TNIP1 TNKS TNNC1 TNPO2 TNS3 TOMM34 TOMM70 TOP1 TOP2A TOP2B TOP6BL TOR1A TOX4 TP53 TP53BP1 TP53BP2 TPGS2 TPI1 TPM1 TPR TPX2 TRA2B TRAF6 TRAK2 TRAM2 TRAP1 TRAPPC3 TRDMT1 TREX2 TRIB1 TRIB3 TRIM23 TRIM62 TRIM8 TRIP6 TRMT1 TRMU TROAP TRPM4 TSG101 TSGA10 TSKS TSKU TSPAN14 TSPAN2 TSPAN3 TSPAN4 TSPAN6 TSR1 TTC1 TTC19 TTF2 TTLL3 TUBA1A TUBA4A TUBB6 TUBD1 TUSC2 TUSC3 TUT7 TWF2 TXLNA TXN TXNDC9 TXNRD1 TYMS UBAP2L UBE2A UBE2C UBE2H UBE2L6 UBE2Q1 UBE2S UBE3C UBL4A UBQLN2 UBR4 UBTD1 UCHL5 UFM1 UGDH UMPS UNC13A UPF3B UQCRC1 UQCRC2 UQCRQ URI1 USF2 USP1 USP10 USP16 USP2 USP22 USP24 USP27X USP32 UTP18 VAC14 VAPA VAPB VAT1 VCL VCPIP1 VDAC1 VDR VEGFA VGLL4 VILL VIM VIPR2 VKORC1 VPS28 VPS35 VPS37C VPS9D1 VRK1 VTI1B WARS1 WASHC4 WASHC5 WDR13 WDR25 WDR48 WDR82 WDTC1 WFS1 WIPF2 WIPI1 WNT5B WWC2 WWC3 WWTR1 XBP1 XPO1 XPO6 XPOT YARS1 YBX3 YKT6 YME1L1 YOD1 YPEL1 YTHDC2 YWHAE ZBED1 ZBED2 ZBP1 ZBTB17 ZBTB3 ZBTB43 ZDHHC6 ZEB1 ZFP2 ZFP36 ZFP36L1 ZFP69B ZFYVE26 ZKSCAN4 ZKSCAN8 ZMYM4 ZNF10 ZNF112 ZNF124 ZNF133 ZNF136 ZNF174 ZNF219 ZNF222 ZNF248 ZNF267 ZNF304 ZNF32 ZNF34 ZNF354A ZNF395 ZNF426 ZNF428 ZNF44 ZNF442 ZNF532 ZNF557 ZNF609 ZNF711 ZNF750 ZNF804A ZSWIM8

Column: Table1.XLSX-target_module_dn_symbol-Unnamed_8
Caption: Click here for additional data file
Genes (1736): A2M A4GALT AARS1 AASDHPPT AATF ABCF3 ABCG2 ABHD18 ACACA ACAD8 ACADVL ACE ACHE ACIN1 ACKR4 ACLY ACOT9 ACSF2 ACSL1 ACTB ACTMAP ACYP1 ADAM10 ADAM9 ADAMDEC1 ADAMTS3 ADAMTS8 ADAMTSL2 ADGRE5 ADH5 ADI1 ADK ADM ADPRM ADSL AFAP1 AFG3L2 AGFG2 AGPAT4 AGPAT5 AHCTF1 AIRIM AKAP17A AKAP7 AKAP8 AKR1B1 AKR1B10 AKR7A2 AKR7A3 AKT1 ALDH1B1 ALDH3A2 ALDH4A1 ALDH7A1 ALDOA ALG12 ALOX15B ALOX5 ANAPC5 ANG ANGEL2 ANGPT2 ANKMY1 ANKRD11 ANKRD26 ANOS1 ANP32B ANXA4 ANXA7 AOC2 AOC3 AOX1 AP1G2 AP4S1 APEX1 APOBR APPBP2 APTX ARFIP2 ARG2 ARHGAP1 ARHGEF15 ARHGEF16 ARMC8 ARNT2 ARPC1A ARPP19 ARSA ARSB ARSJ ASAP3 ASB6 ASB9 ASCC3 ASL ASPM ASS1 ATF1 ATF3 ATF5 ATG12 ATG2A ATG3 ATG5 ATIC ATMIN ATOSB ATP11B ATP1B1 ATP1B3 ATP2B2 ATP5F1E ATP5IF1 ATP5MG ATP5PD ATP6V0B ATP6V1C1 ATP6V1D ATP7A ATPAF2 ATRN AURKA AURKB B3GAT1 B3GAT3 B4GAT1 BAD BAG3 BANF1 BAP1 BASP1 BBIP1 BBS9 BCL2 BCL7B BDH1 BDH2 BECN1 BGN BID BIN3 BIRC5 BLCAP BLMH BLVRA BMP5 BNIP3 BNIP3L BPHL BRCA1 BRD3 BRD3OS BRINP1 BSDC1 BTG2 BTN3A3 BUB1 BUD23 BZW1 C11orf68 C14orf93 C1QTNF1 C2CD5 C2orf68 C3orf18 C6 C9orf40 CA5B CAB39 CAB39L CACNA1C CACNA1G CACNA2D2 CALCOCO1 CALD1 CALU CAMK1 CAMLG CAMSAP2 CAMTA2 CANT1 CAPN1 CAPN2 CAPN3 CARF CASC3 CASD1 CASK CASKIN2 CASP2 CASS4 CAST CAT CAV1 CBFA2T3 CBR1 CBX7 CCDC85B CCDC86 CCDC88A CCDC92 CCDC93 CCIN CCL13 CCL19 CCL23 CCL4 CCL8 CCN5 CCNA2 CCNB1 CCNB2 CCND1 CCND3 CCNE2 CCNH CCP110 CCPG1 CCR4 CCR5 CCS CCT4 CCT5 CCT6A CCT6B CD163 CD1E CD22 CD28 CD2AP CD320 CD40 CD44 CD55 CD63 CD7 CD74 CD79A CD84 CD9 CD93 CDADC1 CDC123 CDC20 CDC23 CDC25A CDC25B CDC42 CDC42EP4 CDC50A CDC6 CDCA4 CDCA8 CDCP1 CDH13 CDH2 CDIP1 CDK1 CDK10 CDK11A CDK14 CDK19 CDK2 CDK4 CDK5 CDK7 CDKL3 CDKN1A CDKN3 CDR2 CDR2L CEBPB CEP162 CEP164 CEP295 CETN3 CFAP410 CFAP46 CHAC1 CHAF1A CHAF1B CHD5 CHEK2 CHERP CHKA CHKB CHMP1B CHMP4A CHMP6 CHMP7 CHST8 CHTOP CIAO3 CIAPIN1 CIC CIDEC CIRBP CIT CKAP4 CKS1B CKS2 CLASP2 CLCF1 CLCN2 CLCN7 CLEC2B CLEC5A CLIC4 CLIC5 CLK3 CLN6 CLSTN1 CLSTN2 CLTC CNDP2 CNIH1 CNIH4 CNOT7 CNP COA1 COA3 COA7 COASY COG2 COG5 COG7 COL16A1 COL4A1 COL4A5 COLGALT2 COLQ COMMD4 COPB2 COPE COPS7A COPZ1 COPZ2 COQ7 COQ9 CORO1A CORO1C CORT COTL1 COX6B1 COX6C COX8A CPE CPLANE1 CPLX2 CPNE3 CPQ CPTP CRABP2 CREB1 CREB3L2 CREBL2 CREG1 CRIP2 CRK CRKL CRMP1 CROCC CRTAP CRYBG3 CSAD CSE1L CSF1 CSK CSNK1A1 CSNK1G1 CSRP1 CTCF CTNNBL1 CTNND1 CTR9 CTSF CTSL CTSV CUL5 CUL9 CUX1 CXCL9 CYCS CYFIP2 CYLD CYP19A1 CYP27B1 DACH1 DAG1 DAGLA DBF4B DCPS DCTD DDAH1 DDAH2 DDB1 DDB2 DDIT4 DDR1 DDX10 DDX17 DDX18 DDX39A DDX50 DECR1 DENND1B DERA DFFA DFFB DHRS1 DHRS7 DHX16 DHX40 DHX57 DIPK1A DLD DLGAP5 DMAC2 DMPK DNA2 DNAAF1 DNAH6 DNAJA3 DNAJB1 DNAJB6 DNAJC24 DNAJC28 DNAJC9 DNM2 DNM3 DNMT1 DNMT3A DOCK6 DOHH DPF1 DPH2 DPM1 DPT DPYSL2 DPYSL4 DRAP1 DSG1 DTL DUSP11 DUSP3 DUSP8 DUT DVL3 DYM DYNLL1 DYNLRB1 DYRK1B DZIP3 E2F4 E2F5 E2F6 EBAG9 EBF2 EBNA1BP2 EBP ECD ECHS1 EDEM1 EDIL3 EDN1 EDN3 EDNRA EFCAB14 EFNA5 EGFL6 EHBP1L1 EIF2AK1 EIF3B EIF3H EIF3I EIF4B EIF4EBP1 EIF4G2 EIF4H EIF5 ELAC2 ELAVL1 ELF4 ELK3 ELOB ELOVL6 ELP1 EN1 ENAH ENOPH1 ENTPD1 ENTREP3 EP400 EPAS1 EPHB1 EPRS1 EPS8L1 ERBB2 ERC1 ERG28 ERGIC3 ERH ERO1A ERO1B ESRRG ETFB ETV7 EXOSC9 EXT1 EZH1 EZH2 F2R FAM171A1 FAM20B FAM216A FAM234B FAM8A1 FAR2 FAT1 FBL FBLN2 FBXL14 FBXL6 FBXO2 FBXO21 FBXO41 FBXO7 FBXO9 FCER1G FCGR2C FCN3 FDFT1 FEN1 FGD1 FHL2 FHOD3 FICD FIS1 FKBP1A FKBP3 FKBP4 FLG FLI1 FMO3 FMR1 FNBP1 FOXA2 FOXD2 FOXM1 FPR3 FRS2 FRY FSTL1 FUT1 FXYD6 FZD1 FZD9 G3BP1 G6PC3 G6PD GAA GABARAPL2 GABRA5 GADD45A GADD45GIP1 GAGE1 GAK GALE GALNT11 GALT GAPVD1 GATA6 GCDH GDF11 GDF15 GEM GEMIN6 GET1 GFPT1 GFUS GGH GINS2 GIT2 GJA1 GLB1L GLOD4 GMNN GNAI2 GNAS GNG12 GNPDA1 GNRH1 GOLGA1 GOLGB1 GOLT1B GPALPP1 GPATCH2L GPC1 GPR137 GPR4 GPRIN2 GRB2 GRB7 GREM2 GRHL2 GRIN2C GRWD1 GSDMB GSTK1 GSTM2 GSTZ1 GTF2A2 GTF2E2 GTF2H5 GTPBP2 GTPBP8 GTSE1 H1-2 H2AC6 H2AC8 H2BC12 H2BC21 H6PD HABP4 HACD3 HADHA HAGH HAS2 HAT1 HAUS3 HAUS6 HCLS1 HDAC1 HDAC2 HDAC4 HDAC9 HDHD3 HEMK1 HEPH HERC3 HEXB HEY1 HIC1 HIF1A HIGD2A HIRA HJURP HK1 HK2 HK3 HLA-A HLA-DQA1 HLTF HMG20B HMGB2 HMGCR HMGCS1 HMGN1 HNMT HNRNPC HNRNPDL HNRNPM HNRNPR HOMER2 HOXA10 HOXA5 HOXB5 HPCA HPRT1 HROB HSD17B10 HSD17B12 HSPA4L HSPA8 HSPB1 HSPB3 HSPD1 HTATIP2 HTATSF1 HYAL4 HYOU1 IARS1 IARS2 ICAM1 ICAM3 ICAM5 ICMT ICOSLG ID1 IDH1 IDO1 IDS IDUA IER3 IER5 IFI16 IFNAR1 IFRD2 IFT22 IFT74 IGF2R IKBKB IL10RB IL36R IL6ST ILK ILKAP INA INPP1 INPP4A INPP5K INSIG1 INTS7 INTS8 IPO9 IQCE IQGAP1 IRAK4 IRF4 IRS1 ISOC2 ITGA2 ITGA5 ITGAE ITGAM ITGAV ITGB1BP1 ITGB2 ITGB5 ITM2B ITPR3 JAG1 JCAD JMJD6 JPH2 JPT1 JUN JUND KANSL1L KAT5 KAT6A KBTBD11 KCND1 KCND3 KCNG1 KCNJ16 KCNJ3 KCNJ6 KCNMB2 KCNV1 KCTD5 KDELR2 KDM1A KDM2A KDM3A KDM7A KDR KEAP1 KERA KHDC4 KHDRBS1 KIDINS220 KIF18B KIF20A KIF22 KIF2C KIF3B KL KLF3 KLF8 KLHDC2 KLHL18 KLHL24 KLHL25 KLRG1 KPNA2 KREMEN2 KRT10 KRT17 KRT18 KRT23 KRT8 KYAT3 LACTB2 LAIR1 LAMB4 LAMP2 LAMP5 LAP3 LARP1 LBH LBR LDHB LEPR LGALS1 LGALS8 LGALS9 LHCGR LHFPL2 LIF LIG1 LIPA LMBR1L LMCD1 LMNB1 LNPEP LPAR2 LPGAT1 LRBA LRFN3 LRP10 LRP2BP LRPAP1 LRRC17 LRRC32 LRRC59 LRRC8E LSM12 LSM4 LSM5 LTBP3 LY6G6C LYPLA1 MACF1 MACO1 MAGOH MAK16 MAN1A1 MAN2B1 MAN2B2 MANF MAP2K2 MAP2K5 MAP3K7 MAP4K3 MAP4K4 MAP7D3 MAP9 MAPK1IP1L MAPK7 MAPK8IP2 MAPK8IP3 MAPK9 MAPKAPK2 MARCKS MARCKSL1 MATCAP2 MAX MBNL1 MBNL2 MBOAT7 MBTPS1 MBTPS2 MC4R MCCC2 MCM10 MCM3 MCM5 MCM6 MCOLN1 MCOLN3 MCPH1 MCTS1 MCUB MCUR1 MDH1 ME2 ME3 MED22 MED23 MED4 MED9 MELK MEST METRN METTL8 MFAP5 MFF MFSD6 MGAT4B MGST2 MICAL3 MIEF1 MIF MINK1 MITF MLEC MLLT11 MLX MMP17 MMP2 MMP27 MNAT1 MOB1A MOB3B MORC3 MORC4 MPPED2 MPST MPV17 MPZL1 MRPL12 MRPL13 MRPL19 MRPL23 MRPL44 MRPL49 MRPL58 MRPS15 MRPS16 MRPS2 MRPS33 MRPS7 MRTO4 MS4A2 MTCH1 MTCL2 MTERF4 MTHFD2 MTRF1 MVP MXD1 MXD4 MXRA5 MYBPH MYC MYCBP MYCT1 MYH10 MYO1D MYO1F MYRIP MZF1 NAA10 NACAD NAGA NAGPA NAP1L1 NCAM1 NCAPD2 NCAPH NCF2 NCK2 NCKIPSD NCOA3 NDC1 NDRG1 NDUFA10 NDUFA5 NDUFB1 NDUFB6 NDUFS8 NEB NEK2 NENF NEO1 NET1 NFATC1 NFATC2IP NFIB NFIC NFYC NHERF2 NID1 NIPAL3 NIPSNAP1 NIT1 NLGN1 NLRP3 NMB NME4 NMRK1 NMT1 NNAT NNT NOAZFP NOC3L NOL3 NOLC1 NONO NOP16 NOP2 NOP56 NOSIP NPC1 NPC2 NPDC1 NPEPL1 NPRL3 NPTX2 NQO1 NR1H2 NR2F6 NR3C2 NR4A2 NRAS NRCAM NRDC NRDE2 NRF1 NRGN NRIP1 NRP2 NSDHL NSL1 NSMAF NT5DC2 NT5DC3 NT5M NTM NUDCD3 NUDT9 NUP62 NUP85 NUP88 NUP93 NUSAP1 NVL NXN NXT1 OAZ1 ODF2 OIP5 OLA1 OLAH OLR1 ORAI2 OSBPL3 OSGEPL1 OSTM1 OVOL1 OVOL2 OXA1L OXLD1 OXSR1 P2RX1 P2RY13 P3H1 PAFAH1B1 PAFAH1B3 PAICS PAK3 PAK4 PALB2 PAPSS2 PARK7 PARP1 PARP11 PARP2 PARP3 PARP6 PBXIP1 PCBD1 PCDH17 PCDH9 PCLAF PCM1 PCMT1 PCNA PCNX2 PCP4 PCYT1B PDCD5 PDE1B PDE4DIP PDGFRB PDHA1 PDHX PDIA5 PDS5A PDSS2 PDZD7 PDZK1IP1 PEBP1 PEG10 PELI1 PEPD PERP PES1 PEX5L PFKFB2 PFN1 PGAM1 PGF PGM1 PGRMC1 PHB2 PHC1 PHF10 PHF21A PHGDH PHKB PICK1 PIGR PIH1D1 PIN1 PIP4K2B PLA2G15 PLA2G4A PLA2G6 PLA2R1 PLCB1 PLCG2 PLD2 PLEKHA1 PLEKHG6 PLEKHH3 PLEKHM1 PLGRKT PLK1 PLK4 PLOD3 PLPP3 PLS1 PLVAP PLXNA3 PLXNB3 PMAIP1 PMEPA1 PMM2 PMS1 PNKP PNMA2 PNN PNO1 PNP POFUT1 POLD4 POLE2 POLR1F POLR2G POLR2I POLR2J POLR2K POP1 POP4 POU6F1 PPARA PPARG PPIC PPIE PPP1R37 PPP2R2A PPP2R3B PPP2R3C PPP2R5A PPP2R5B PPP2R5E PPP6R1 PPWD1 PRAF2 PRCP PRDM13 PRDX4 PRELP PRKAB2 PRKACA PRMT5 PROS1 PRPF4 PRRC2B PRRG4 PRRX1 PRSS23 PRSS8 PRUNE1 PRUNE2 PRX PSG2 PSIP1 PSKH1 PSMA3 PSMA4 PSMA6 PSMB10 PSMB3 PSMB4 PSMB8 PSMB9 PSMC1 PSMD10 PSMD11 PSMD3 PSMD4 PSMD8 PSMD9 PSME1 PSME2 PSME3 PSMF1 PSMG1 PSMG2 PSRC1 PTGES3 PTK2 PTOV1 PTP4A2 PTPN1 PTPN12 PTPRC PTPRK PTPRN PTPRR PTPRU PTTG1 PTX3 PUF60 PWP1 PXDC1 PYCR1 QKI R3HCC1L RAB20 RAB25 RAB36 RAB4A RAB6B RABEPK RABGAP1 RAC3 RAE1 RAI14 RALA RAN RANBP3 RAPGEF4 RBM15B RBM26 RBM28 RBM34 RBM38 RBMX RBPMS RCBTB2 RCN2 REEP5 RELA RERE REST RFC2 RFNG RFTN1 RGCC RGS2 RGS5 RHBDF1 RHEB RHOA RHOB RHOBTB2 RHOG RHOT1 RING1 RIPK1 RIT2 RLIG1 RNASET2 RND3 RNF122 RNF128 RNF167 RNF19A RNF31 RNF43 RNF8 RNGTT RNMT RNPS1 RPA1 RPAP2 RPE RPH3AL RPIA RPL13 RPL13A RPL14 RPL19 RPL23A RPLP0 RPN1 RPRD1A RPRM RPS15A RPS19 RPS2 RPS27A RPS3A RPS4Y1 RPS6KA1 RPSA RRAGA RRP1B RSPH14 RTN2 RTN3 RUBCN RUNDC3A RUVBL1 RUVBL2 RWDD2B S100A11 S100A13 S100A4 S100A6 SACK1E SACM1L SALL2 SAP30L SCAF8 SCAMP2 SCAND1 SCARB1 SCGB1D2 SCLY SCN3B SCNN1D SCP2 SCRN1 SDC1 SDHB SDHC SEC63 SEL1L SELENBP1 SELENOP SEMA3B SEMA4A SEMA6C SEMA6D SERBP1 SERPING1 SETX SF3B3 SFN SFT2D2 SGCB SGF29 SH3GLB1 SH3GLB2 SHANK2 SHB SHLD2 SHOC2 SHQ1 SIGLEC7 SIGLEC8 SIL1 SINHCAF SIRT2 SIRT4 SIRT5 SIX2 SKIC2 SKIC8 SKP2 SLAMF8 SLC11A2 SLC12A8 SLC15A3 SLC16A5 SLC19A2 SLC1A2 SLC20A1 SLC22A5 SLC25A1 SLC25A20 SLC25A6 SLC27A5 SLC27A6 SLC29A2 SLC2A5 SLC2A6 SLC30A9 SLC35B1 SLC35H1 SLC37A4 SLC38A1 SLC38A2 SLC49A3 SLC52A2 SLC5A1 SLC6A16 SLC6A2 SLC75A1 SLC7A4 SLC7A5 SLC7A7 SLC8A1 SLC9A2 SLC9A8 SLIT2 SLIT3 SMARCD2 SMARCE1 SMC4 SMNDC1 SMPD3 SMPDL3B SMU1 SMYD3 SNAPC1 SNF8 SNRPB SNRPD1 SNRPD3 SNRPE SNRPF SNRPN SNX11 SNX24 SNX6 SNX7 SOCS1 SORBS2 SORD SOS1 SPAG7 SPARCL1 SPAST SPC25 SPDL1 SPI1 SPIDR SPINT1 SPON2 SPRED2 SPRY4 SPTLC2 SQSTM1 SRI SRPK2 SRRM1 SRSF1 SRSF6 SS18L1 SSR2 SSX7 ST8SIA4 STAMBP STAU2 STEAP3 STEEP1 STIM1 STK17A STK25 STK4 STMN1 STOML1 STUB1 STUM STX12 STX4 STXBP2 STXBP3 SUB1 SUCO SUGCT SULF1 SUPT16H SUPV3L1 SUV39H1 SUZ12 SYK SYPL1 SYT5 SZT2 TACC1 TACC3 TAF13 TAF7 TAGLN TALDO1 TATDN2 TAX1BP1 TAX1BP3 TBC1D15 TBC1D16 TBCB TBP TBPL1 TBR1 TBX19 TBX5 TCEA2 TCEAL4 TCERG1 TCF21 TCF3 TCF7L2 TDRKH TEDC2 TEK TENM3 TENT4A TEP1 TERF2IP TES TESK1 TEX10 TEX2 TFAP2C TFDP1 TFG TFIP11 TFPI TFPI2 TGFB3 THBS3 THEM6 THYN1 TIA1 TIMELESS TIMM17A TIMM17B TIMM9 TIMP1 TIMP4 TINF2 TIPARP TIPIN TJP1 TLCD3A TLE1 TLE2 TLE3 TLK2 TLR5 TM9SF2 TM9SF3 TMCC1 TMCO1 TMCO6 TMED10 TMED5 TMEM109 TMEM126B TMEM14B TMEM183A TMEM208 TMEM35A TMEM39B TMEM40 TMEM50A TMEM51 TMEM97 TMF1 TMPRSS3 TMX1 TMX2 TMX4 TNF TNFAIP8 TNFRSF12A TNFRSF17 TNFRSF21 TNFSF15 TNK1 TNPO1 TOE1 TOMM34 TOMM70 TOP2A TOPBP1 TOR1A TOR1AIP1 TOX3 TP53 TP53BP1 TP53BP2 TPCN1 TPI1 TPM1 TPMT TPRKB TPST2 TPX2 TRA2B TRAF3IP3 TRAK2 TRAP1 TRAPPC3 TRAPPC6A TRDMT1 TREM2 TRHDE TRIB1 TRIB3 TRIM13 TRIM2 TRIM29 TRIM31 TRIM32 TRIM46 TRIP11 TRIT1 TROAP TRPC6 TRPM1 TRPS1 TRPV2 TSC1 TSEN2 TSEN34 TSPAN12 TSPAN14 TSPAN3 TSPAN4 TSPO TSPYL1 TTC27 TTC3 TTC31 TUBA1A TUBA4A TUBB TUBB4A TUBG1 TUFT1 TUT4 TWF2 TXLNA TXLNG TXNDC9 TXNRD1 TYMS U2AF1 U2SURP UAP1L1 UBB UBE2A UBE2C UBE2E1 UBE2L6 UBE2Q1 UBE2S UBE3C UBP1 UBR5 UBR7 UCHL5 UCK2 UFM1 UFSP2 UGDH UMPS UNC13A UNC50 UNC5C UPB1 UPP1 UQCRC1 UQCRQ URB2 USF2 USO1 USP1 USP14 USP15 USP21 USP22 USP47 USP48 USP7 UVRAG VAMP1 VAPA VAPB VAT1 VDAC1 VEGFA VGLL4 VPS13B VPS16 VPS45 VPS9D1 VRK1 VSIG4 VTI1B WAC WARS1 WASHC4 WDR47 WDR48 WDR6 WDTC1 WEE1 WIPF2 WNK1 WRN XPNPEP1 XPNPEP3 XPO1 YKT6 YME1L1 YTHDF1 YTHDF2 YWHAB ZAP70 ZBED1 ZBP1 ZBTB17 ZBTB22 ZBTB3 ZBTB33 ZC3H13 ZC3H3 ZDHHC17 ZDHHC6 ZFP36 ZFP36L2 ZKSCAN8 ZNF132 ZNF135 ZNF142 ZNF143 ZNF184 ZNF197 ZNF215 ZNF32 ZNF34 ZNF343 ZNF395 ZNF423 ZNF451 ZNF512B ZNF529 ZNF592 ZNF609 ZNF614 ZNF629 ZNF710 ZNF76 ZNF771 ZNF804A ZWILCH ZXDC
